Paper: PMC12275110
Source: Rummagene, which extracts columns of genes from supplementary tables. Genes are given as human symbols even where the study used another organism, and not in the table's order.

Column: main.nxml-Table_1-Genes; main.nxml-Table_7-Genes; main.nxml-Table_8-Unnamed_0; main.nxml-Table_9-Unnamed_0; main.nxml-Table_10-Unnamed_0; and 2 more
Genes (21): AHCYL1, ATP1A1, ATP2A2, ATP2B1, ATP6V1B2, CA2, CALB1, CFTR, CLCN5, ITPR1, ITPR2, ITPR3, KCNJ15, ORAI1, PRKCA, RYR2, SCNN1B, SLC4A4, SLC4A9, SLC8A1, TRPV6
